Gene lists read by software from the paper's tables and supplementary files (Rummagene). Names were converted to human gene symbols, whatever the organism studied; row order is not kept.

Genes (8): ACACA, ACADL, CPT1A, ELOVL5, FABP3, SCD, SLC27A1, SREBF1
Column: main.nxml--Gene
Caption: Primers shown in **Table 2**  Primers used for quantitative real-time PCRβ-actinFATP1FABP3SREBP1SCD1ACACACPT1AELOVL5PPARαACADL

Paper: PMC7598316
